Gene lists read by software from the paper's tables and supplementary files (Rummagene). Names were converted to human gene symbols, whatever the organism studied; row order is not kept.

Genes (7): FAS LPL KLK15 DIO2 FABP4 PPARA CD36
Column: PPAR2012-374936.nxml--Gene

Paper: PMC3463192
